Paper: PMC12163577
Source: Rummagene, which extracts columns of genes from supplementary tables. Genes are given as human symbols even where the study used another organism, and not in the table's order.

Column: med-2025-1215.nxml-Table_1-Gene_name
Genes (37): ABCC1 ACHE ADORA3 CCL2 CCNA2 CCNB1 CDKN1A CEBPA CSF3 CYCS CYP1A2 CYP2C19 DDIT3 DNM1 FABP4 GCK HCK HMOX1 IGF1R IL1B IL6 KDR KLK2 MYC NFE2 NOTCH1 PIM1 PIM3 PLA2G10 PTGS2 SERPINE1 SLC16A1 SOCS3 SOX18 TGFB1 TOP2A WNT5A

Column: med-2025-1215.nxml-Table_3-Targets
Genes (6): CEBPA CYCS IL1B IL6 SOCS3 TGFB1
